Paper: PMC6566803
Gene lists read by software from the paper's tables and supplementary files (Rummagene). Names were converted to human gene symbols, whatever the organism studied; row order is not kept.

Column: ijms-20-02394.nxml--Fusion
Genes (5): CREBBP, EP300, IKZF1, NUFIP1, SNUPN
